Paper: PMC11432517
Gene lists read by software from the paper's tables and supplementary files (Rummagene). Names were converted to human gene symbols, whatever the organism studied; row order is not kept.

Column: ijms-25-09904.nxml-Table_3-Gene
Genes (6): UBC, TLR4, CANX, IL6, GAPDH, C1QTNF3
